Paper: PMC7403317 (part 4 of 10)
Source: Rummagene, which extracts columns of genes from supplementary tables. Genes are given as human symbols even where the study used another organism, and not in the table's order.

Column: 41598_2020_69905_MOESM5_ESM.xlsx-3_2-Unnamed_8
Caption: MIR205HG and PCAT18 in both cohorts (R > 0.3 p-value < 0.05) (Supplementary data **3.1**)  Supplementary Data 3
Genes (1637): A1BG, ABCA4, ABCA6, ABCB4, ABCB6, ABCD2, ABHD12, ABI2, ACADL, ACKR1, ACOT9, ACP3, ACR, ACRV1, ACTL10, ACTMAP, ACTR2, ACTR3, ACTR8, ACVR1C, ACVR2A, ACVR2B, ACVRL1, ACYP1, ADAM12, ADAM17, ADAM19, ADAM23, ADAMDEC1, ADAMTS2, ADAMTS3, ADARB1, ADCY2, ADH1A, ADH1B, ADH1C, ADIPOQ, ADPRHL1, ADTRP, AFAP1, AFF2, AFF4, AFTPH, AGAP2, AGFG2, AGPS, AGTR1, AK7, AK8, AKAP1, AKAP12, AKR1C1, AKR1C2, AKR1E2, ALDH1L2, ALDH9A1, ALDOA, ALKBH6, AMFR, AMN1, AMOTL1, AMPD1, ANAPC13, ANAPC16, ANGPT1, ANGPTL3, ANGPTL4, ANK2, ANKHD1, ANKRA2, ANKRD10, ANKRD13D, ANKRD17, ANKRD22, ANKRD31, ANKS6, ANO1, ANXA1, AP4M1, APH1B, APOD, APOL4, AQP1, AREG, ARF3, ARGFX, ARHGAP10, ARHGAP19, ARHGAP25, ARHGAP28, ARHGAP29, ARHGAP33, ARHGAP39, ARHGAP5, ARHGEF4, ARHGEF5, ARL4C, ARL6, ARL6IP6, ARMCX2, ARMH1, ARMH3, ARRDC4, ARSG, ARTN, AS3MT, ASAP2, ASB13, ASB16, ASCC1, ATG10, ATG5, ATN1, ATP5MC2, ATP5MC3, ATP6V0D1, ATP7B, ATXN2L, AXIN2, B3GALT2, B9D2, BAALC, BABAM1, BACH1, BACH2, BANK1, BBS10, BCAS4, BCL11A, BCL2L1, BCL6, BCORL1, BECN1, BEND4, BEND6, BEX2, BGN, BHLHE22, BHMT2, BICC1, BICD1, BLK, BLTP1, BMAL2, BMI1, BMP1, BMP5, BMPR1B, BNC2, BOC, BRD1, BRD8, BRME1, BRSK1, BTBD8, BTF3, BTRC, C12orf42, C12orf57, C12orf76, C14orf180, C16orf46, C16orf78, C16orf86, C17orf67, C17orf75, C18orf21, C18orf54, C1QL1, C1QL2, C1RL, C20orf96, C2CD4C, C2CD5, C2orf80, C2orf81, C3orf18, C4BPA, C5orf15, C5orf63, C6, C6orf163, C7orf25, C8G, C9orf85, CA11, CA12, CA5B, CA7, CACNB1, CACNB4, CADM3, CADPS, CARF, CASC3, CASP14, CASP2, CASP4, CATSPER2, CBLN1, CBLN2, CBS, CBX3, CC2D2B, CCDC102B, CCDC117, CCDC141, CCDC152, CCDC160, CCDC166, CCDC170, CCDC178, CCDC24, CCDC25, CCDC61, CCDC74A, CCDC74B, CCDC8, CCDC80, CCDC81, CCDC82, CCL28, CCL7, CCN1, CCND1, CCND2, CCNI2, CCNO, CCNP, CCP110, CCR2, CCR3, CCR6, CCRL2, CD163L1, CD24, CD247, CD300LF, CD3G, CD5, CD58, CD83, CD99, CDC26, CDC37, CDCA7L, CDH11, CDH2, CDK20, CDK5RAP3, CDKL3, CDNF, CDY1, CDY1B, CELSR1, CELSR2, CEP85L, CEP97, CERKL, CETN3, CFAP91, CFH, CFHR2, CFHR4, CGGBP1, CHKB, CHLSN, CHMP4B, CHRAC1, CHRDL1, CHRDL2, CHST1, CHST10, CHST2, CHST7, CIDEC, CILP, CIMAP3, CIPC, CIRBP, CISD3, CLBA1, CLCA2, CLCN2, CLDN22, CLEC17A, CLIC2, CLIP2, CLN5, CLN8, CLTA, CMC2, CMKLR1, CNBP, CNEP1R1, CNKSR1, CNKSR2, CNNM3, CNOT10, CNOT8, CNR1, CNR2, CNTN6, CNTNAP2, CNTNAP5, COL12A1, COL13A1, COL14A1, COL19A1, COL1A2, COL3A1, COL5A1, COL5A2, COL5A3, COL6A1, COL6A2, COL6A3, COL6A6, COMMD3, COPZ2, COQ10A, COQ4, CORO2B, COTL1, COX7C, CPA6, CPSF4L, CPT1B, CPXM1, CR1, CR1L, CRCP, CREB5, CREBL2, CRIM1, CRYAB, CRYZ, CSF3, CSNK1A1, CSNK1G3, CSRNP2, CSRP2, CTAGE15, CTAGE4, CTAGE6, CTAGE9, CTDP1, CTHRC1, CTTNBP2, CUBN, CUTA, CXCL1, CXCL12, CXorf51B, CYB5R5, CYP11A1, CYP1A2, CYP1B1, CYP24A1, CYP2A7, CYP2B6, CYP2D6, CYP4F2, CYP4F3, CYP4V2, CYS1, CYTH2, D2HGDH, DAAM1, DACT1, DBF4, DBNDD2, DBP, DCAF8, DCDC1, DCK, DCLRE1B, DCST2, DCTN4, DDB2, DDX17, DDX49, DEFA4, DEFB129, DEFB4A, DELE1, DEMA1, DENND11, DENND1B, DENND6A, DENND6B, DEPDC5, DGAT1, DGKE, DHRS13, DHRSX, DHX29, DIO1, DKK2, DLC1, DLG2, DLG4, DLX4, DMRTA1, DNAAF19, DNAH7, DNAI7, DNAJC12, DNAL1, DNM2, DNMT3A, DOC2A, DOK7, DPF3, DPP7, DPT, DPY19L3, DRC10, DRD2, DRP2, DSC1, DSP, DTHD1, DTX3, DUSP12, DUSP18, DUSP21, DYNC2LI1, DYNLRB2, DYNLT2B, DYRK1B, DYRK2, DZIP1, EAF2, EEF1A2, EFCAB6, EFCAB7, EGFR, EGLN2, EGLN3, EGR2, EIF1, EIF2AK1, ELL, ELP2, EMG1, EML2, EMP1, EN1, ENO2, ENTREP3, EOMES, EPB42, EPHB1, EPS8L2, EPYC, ERLIN2, ERRFI1, ETAA1, ETNK1, EVA1A, EVI2A, EVI5, F3, FABP9, FADS2, FADS3, FAM114A2, FAM133A, FAM13B, FAM149A, FAM149B1, FAM162A, FAM174A, FAM174B, FAM174C, FAM194C, FAM199X, FAM228B, FAM47E, FAM50B, FAM78A, FAM78B, FANCF, FAT3, FAT4, FBLN5, FBXL15, FBXL17, FBXL2, FBXL20, FBXO10, FBXO38, FCF1, FCRL1, FGF12, FGF16, FGF23, FGF7, FGFR2, FHIP2A, FHIT, FHL1, FIBIN, FIGLA, FLI1, FLNC, FLOT1, FLRT2, FMN2, FMO1, FMO2, FNDC4, FOLR2, FOSL1, FOXA1, FOXN3, FOXP2, FRRS1, FRY, FSCN1, FSCN2, FSIP2, FSTL1, FSTL4, FUT4, FUZ, FZD4, G0S2, G2E3, GABRA2, GALNT13, GARIN5B, GATA3, GATA6, GBP2, GBP6, GCNT1, GCNT7, GCSAM, GDF10, GDF9, GDI1, GDPD1, GDPGP1, GEM, GEMIN5, GFER, GGT7, GHDC, GID4, GINM1, GIP, GIPR, GLCE, GLDN, GLG1, GLI2, GLI3, GLIPR2, GLRB, GLS2, GLT6D1, GLUD2, GMFG, GMPR2, GNG5, GNGT2, GNPNAT1, GNPTAB, GPALPP1, GPC1, GPD1, GPD2, GPR12, GPR17, GPR62, GPR63, GRAMD1B, GRAMD2A, GRAP, GRAP2, GRAPL, GRIA3, GRINA, GRPEL2, GRSF1, GSDMA, GSDMC, GSN, GTF2A1L, GUCA1C, GXYLT2, GYPC, GYS2, GZMA, GZMH, GZMK, H1-7, H2AC13, H2AC16, H2AC8, H2BC11, H2BC3, H3C12, HABP4, HACL1, HACL2, HAND2, HARS2, HAS2, HAUS1, HCN3, HDAC10, HDAC11, HDAC5, HDAC7, HDIP1, HEBP2, HELB, HEMK1, HEPH, HEPHL1, HEXIM2, HEY2, HGD, HHAT, HIC1, HIPK2, HIPK3, HIPK4, HLX, HMGCL, HMGCS1, HNRNPDL, HNRNPK, HOMEZ, HOPX, HORMAD1, HOXA10, HOXA2, HOXA6, HOXA9, HOXB2, HP1BP3, HPN, HS3ST3A1, HS3ST3B1, HSD17B13, HSD17B7, HSF1, HSH2D, HSPA4, HSPA4L, HSPB3, HTATIP2, HTATSF1, HUS1, HYCC1, IAH1, ICA1L, ICAM2, ID4, IDH2, IDUA, IFITM1, IFITM2, IFNG, IFNGR1, IFT122, IFT43, IFT56, IFT80, IFT81, IFT88, IGDCC4, IGF2BP3, IGFBP4, IGSF8, IK, IKZF3, IL10, IL12A, IL18R1, IL1RN, IL21, IL23A, IL7, INHBB, INO80E, INSR, IP6K1, IQSEC2, IRAG2, IRAK4, IRF4, ITFG2, ITM2A, IWS1, JADE2, JRKL, KALRN, KANK2, KANSL1, KANSL1L, KAT6B, KAT8, KATNIP, KBTBD2, KBTBD6, KBTBD7, KCNA3, KCND2, KCNH8, KCNJ5, KCNK2, KCTD13, KCTD6, KDM6A, KHDRBS3, KIAA0040, KIAA0753, KIAA1191, KIAA1210, KIAA1614, KIF18B, KIF2A, KIF3A, KIF3B, KLF15, KLHDC1, KLHL11, KLHL13, KLHL29, KRABD1, KRT31, KRT73, KRTCAP3, LAMA1, LAMA2, LAMB1, LARP1, LARS1, LAX1, LBP, LCAT, LCK, LCP1, LDB1, LDHC, LDLRAD3, LEAP2, LEKR1, LEP, LETM2, LHPP, LHX1, LHX6, LHX8, LIMS3, LIN7A, LIN7C, LLPH, LMNTD2, LMOD1, LNX2, LONRF2, LOX, LPAR2, LPAR4, LPCAT4, LRCH2, LRFN4, LRIG3, LRP1, LRP6, LRRC14, LRRC23, LRRC4, LRRC49, LRRC56, LRRIQ1, LRRK1, LRRK2, LRRN3, LRRN4CL, LRRTM3, LRTOMT, LTA4H, LTBP2, LTV1, LUM, LY6E, LY9, LYPD6, LYPD6B, LYRM1, LYRM4, LZTFL1, LZTS2, MAML2, MANSC1, MAP3K10, MAP4K4, MAP7D3, MAPK8IP2, MAPRE3, MARCHF3, MARCHF8, MAT2A, MAT2B, MATCAP2, MATR3, MBD2, MBD3, MBD6, MBIP, MBLAC2, MCF2L2, MCTS1, MDH1B, MED13L, MED25, MED29, METTL21C, METTL25B, METTL4, METTL6, MFAP3, MFAP3L, MIER3, MIX23, MKRN2, MLLT6, MLX, MME, MMP13, MMP16, MMP19, MMP8, MMRN1, MNX1, MORN1, MORN4, MOSPD2, MPC1, MPHOSPH8, MPPE1, MRAS, MRM1, MROH1, MRPL22, MRPL24, MRPL45, MRPL57, MRPS14, MS4A4A, MSC, MSI2, MSL2, MSL3, MST1R, MTCL3, MTERF4, MTHFD1L, MTMR8, MTURN, MTX3, MUCL1, MXRA8, MYCBPAP, MYG1, MYL6, MYO10, MYO1B, MZF1, N4BP1, N4BP2L2, NAALADL2, NAB1, NABP2, NAGS, NAP1L3, NAPB, NAT8, NBR1, NCAM1, NCAPH2, NCK2, NCOR2, NCSTN, NDFIP1, NDN, NDST4, NDUFA7, NDUFA9, NEDD9, NEIL2, NEK11, NELL2, NET1, NETO1, NEURL3, NEXN, NF1, NFIB, NFIC, NHSL1, NINJ2, NIPA1, NIPAL2, NIPAL4, NIPSNAP3B, NISCH, NIT1, NIT2, NKAIN2, NKX2-4, NKX2-8, NMB, NME8, NMRAL1, NNMT, NNT, NOG, NOL4L, NOTCH2, NOTUM, NOXA1, NPC1, NPDC1, NPPB, NPR1, NPRL2, NR6A1, NRG1, NRK, NRSN2, NT5M, NUAK2, NUDCD3, NUDT12, NUDT4, NUDT9, NUGGC, NUP210, NUP42, NUP62CL, NUP93, NUS1, NXPH1, NXPH3, OARD1, OAT, OCIAD1, OGN, OLFM4, OLFML1, OMA1, OR10A6, OR10G9, OR10P1, OR11L1, OR2A4, OR2A7, OR2L8, OR2M4, OR2M7, OR4C6, OR4F21, OR4L1, OR51A2, OR51I1, OR52N2, OR5D18, OR5P2, OR6C4, OR6C65, OR6N2, OR8D4, OR8H1, OR8H2, ORC2, OSCP1, OSGEPL1, OTOGL, OTOP3, P2RY12, P2RY8, P4HTM, PABIR2, PADI2, PAGR1, PAIP2, PAK1IP1, PAK4, PALLD, PAN2, PAN3, PAQR5, PAQR8, PAQR9, PARD6B, PARP3, PARP4, PAX5, PBDC1, PCBD1, PCBD2, PCBP2, PCCA, PCDH1, PCDH18, PCDH8, PCDH9, PCGF2, PCK1, PCMTD1, PCSK4, PCSK5, PCYOX1L, PDCD10, PDGFRA, PDHB, PDLIM3, PDLIM5, PDSS1, PEAK1, PER3, PEX12, PEX19, PEX2, PGM5, PHACTR1, PHC3, PHEX, PHF1, PHF12, PHF6, PHF7, PHKG2, PICALM, PID1, PIDD1, PIERCE1, PIGM, PIGV, PIGX, PIP4K2B, PIP4P2, PITPNC1, PKHD1L1, PKIA, PKMYT1, PLA2G10, PLA2G6, PLA2G7, PLAGL1, PLEK2, PLEKHB1, PLEKHG1, PLEKHG7, PLEKHS1, PLIN2, PLOD1, PLTP, PLXNA3, PLXNA4, PMM1, PNMA1, PNMT, PNPO, POLL, POLM, POLR1D, POLR3K, POR, POSTN, PPARD, PPARG, PPARGC1B, PPFIA2, PPFIBP1, PPIL4, PPIP5K1, PPM1E, PPOX, PPP1R16A, PPP1R1A, PPP1R26, PPP1R35, PPP2R3A, PPP3CA, PPP6R2, PPY, PRAMEF15, PRAMEF9, PRDM8, PRELID2, PREPL, PRICKLE1, PRIMPOL, PRKAB1, PRKCQ, PRKD1, PRKX, PROM2, PRPF31, PRR12, PRR14, PRR14L, PRR15, PRRC1, PRRG4, PRRT1, PRRT2, PRRX1, PRSS1, PRXL2A, PSAT1, PSG11, PSMB7, PTCHD1, PTGER4, PTGIS, PTGR2, PTHLH, PTN, PTPDC1, PTPN21, PTPRG, PURA, PVALB, PWWP2A, PXDC1, PXDN, PXDNL, PYCR2, PYHIN1, QNG1, QRSL1, RAB15, RAB36, RAB39B, RABGEF1, RABL2A, RABL2B, RAD17, RAD21L1, RAD50, RAD52, RAMP2, RAPGEF3, RARG, RASA4, RASGRF1, RASSF2, RASSF7, RBKS, RBM22, RBMS3, RBMX, RCAN1, RCN3, RCSD1, RECK, RELL1, RELN, REM1, RERG, RFNG, RFT1, RFX3, RGS11, RGS7, RHEB, RHOF, RHOJ, RIMKLB, RMDN3, RMI1, RMND5B, RNASE7, RND2, RND3, RNF113B, RNF14, RNF144A, RNF157, RNF170, RNF208, RNF214, RNF44, RORB, RP1, RPA3, RPH3AL, RPL19, RPS6KA3, RRAGC, RRBP1, RSPH1, RTF1, RTN4R, RUNDC1, RUNX1T1, RUSF1, RUVBL1, RWDD1, RYR2, S100A12, S100A9, S100Z, SAA1, SAA2, SAA4, SACM1L, SAMD15, SAMD8, SAP30L, SARNP, SAXO6, SC5D, SCAMP1, SCML2, SCN1A, SCN2A, SCN3A, SCN4B, SCN9A, SCNN1A, SCP2D1, SCUBE1, SCX, SCYL3, SEC22C, SEL1L3, SEMA3A, SEMA3D, SEMA7A, SENP2, SEPSECS, SERGEF, SERPINB1, SERPINE1, SERPINH1, SERPINI1, SESTD1, SETBP1, SFMBT1, SFT2D3, SFXN3, SGCB, SH3BP2, SHISA3, SHOX2, SIAH1, SIAH2, SIGIRR, SIM1, SIRT3, SIX1, SKOR1, SKP1, SLA2, SLAMF1, SLAMF6, SLC15A2, SLC16A11, SLC16A6, SLC16A7, SLC19A3, SLC22A15, SLC22A5, SLC24A3, SLC25A13, SLC25A15, SLC25A17, SLC25A35, SLC26A5, SLC2A13, SLC30A5, SLC31A1, SLC35D4, SLC35E3, SLC38A2, SLC38A4, SLC45A1, SLC45A4, SLC67A1, SLC7A1, SLC9A1, SLFN11, SLIT2, SLN, SMAD5, SMARCAL1, SMARCC2, SMIM1, SMIM15, SMIM29, SMIM8, SMKR1, SNAI2, SNRPA, SNX24, SNX3, SOBP, SORBS2, SORCS1, SOX6, SPATA18, SPATA22, SPATA31A1, SPATA31E1, SPATA6, SPATS2L, SPHK1, SPIB, SPICE1, SPINK9, SPIRE1, SPMIP7, SPR, SPRYD3, SRCIN1, SRD5A1, SRPX, SRPX2, SSPN, ST13, ST18, ST3GAL2, ST8SIA6, STAC, STAG2, STAMBPL1, STAU2, STK36, STK38, STKLD1, STS, STX7, STYX, SULT1E1, SUMO1, SUSD2, SVEP1, SYBU, SYCP1, SYDE1, SYNE3, SYNGAP1, SYS1, SYTL4, TAB2, TAC3, TACC1, TADA2A, TAF3, TAF6, TAS2R42, TASOR, TBC1D24, TBC1D3, TBC1D3B, TBC1D3C, TBC1D3F, TBC1D5, TBC1D7, TBC1D9, TBCC, TBX15, TBX18, TBX21, TBX5, TBXA2R, TCEA2, TCEAL7, TCF24, TCF3, TCF4, TCL1A, TCTN1, TCTN2, TECRL, TERF1, TEX10, TEX30, TEX55, TGFA, TGFB3, TGFBR1, TGOLN2, THAP10, THBS2, THEM6, THEMIS, THNSL1, THOC1, THPO, TIAM2, TIGIT, TIMD4, TIMM44, TJP3, TLCD3B, TLE3, TLE6, TLN2, TLR10, TMC4, TMCO6, TMED4, TMEM100, TMEM101, TMEM107, TMEM115, TMEM119, TMEM129, TMEM131L, TMEM132A, TMEM143, TMEM145, TMEM187, TMEM217, TMEM218, TMEM220, TMEM26, TMEM273, TMEM42, TMEM45A, TMEM67, TMEM68, TMEM80, TMEM91, TMLHE, TMOD1, TMPRSS6, TMSB4Y, TMUB2, TNFAIP6, TNIP2, TNIP3, TNK2, TNP1, TOP1MT, TOPBP1, TP53BP1, TP53I3, TP53TG5, TPO, TPST2, TRABD, TRABD2A, TRAT1, TRDMT1, TREX1, TRH, TRHDE, TRIM43B, TRIM64B, TRIM66, TRIM8, TRMT10B, TRMT2B, TRPA1, TRPC3, TRPS1, TSPAN3, TSPAN8, TSTD1, TTL, TTN, TUBAL3, TUBGCP6, TWIST1, TXN, TXNDC15, TYW1, TYW1B, TYW3, UAP1, UBA5, UBASH3A, UBE2B, UBE2D2, UBE2E3, UBE2H, UBE2Q2, UBE2W, UBE3B, UBQLN3, UBTF, UBXN11, UCP2, UFM1, UGCG, UHMK1, ULBP3, ULK4, UNC13C, UNC50, UNKL, UPF3A, UQCC5, URB1, URGCP, UROS, USF2, USP1, USP14, USP15, USP21, USP24, USP37, USP50, USP9X, UST, UTP14A, UTY, VAMP2, VCAM1, VCAN, VEGFC, VGLL3, VIM, VIT, VPS13D, VPS28, VPS37C, VSIG10, VSTM4, VWA2, WBP11, WBP2, WDFY4, WDR1, WDR35, WDR54, WDR55, WDR86, WDR93, WFDC2, WIF1, WIPF2, WNT3, WNT7B, WRNIP1, WWC2, WWC3, WWTR1, XBP1, XIAP, XKR8, XTBD1, YAP1, YBEY, YBX1, YIPF5, YPEL3, ZBED1, ZBED8, ZBTB14, ZBTB18, ZBTB21, ZBTB26, ZBTB37, ZBTB48, ZBTB49, ZBTB7B, ZC3H15, ZC3H3, ZCCHC10, ZCCHC24, ZCWPW1, ZDHHC13, ZDHHC16, ZEB2, ZFAND4, ZFHX3, ZFP14, ZFP36L2, ZFPM2, ZFR, ZIK1, ZKSCAN1, ZMIZ1, ZMIZ2, ZMYND10, ZNF148, ZNF2, ZNF207, ZNF214, ZNF229, ZNF25, ZNF251, ZNF33A, ZNF33B, ZNF350, ZNF384, ZNF395, ZNF396, ZNF446, ZNF483, ZNF514, ZNF518B, ZNF521, ZNF552, ZNF572, ZNF577, ZNF583, ZNF587, ZNF607, ZNF613, ZNF619, ZNF621, ZNF623, ZNF649, ZNF680, ZNF696, ZNF703, ZNF711, ZNF736, ZNF774, ZNF780A, ZNF8, ZNF80, ZNF804A, ZNF831, ZNF852, ZNF99, ZNRF3, ZSCAN23, ZSCAN29, ZSWIM3, ZSWIM6

Column: 41598_2020_69905_MOESM5_ESM.xlsx-3_2-Unnamed_12
Caption: MIR205HG and PCAT18 in both cohorts (R > 0.3 p-value < 0.05) (Supplementary data **3.1**)  Supplementary Data 3
Genes (2034): A1BG, AAAS, ABCA2, ABCA6, ABCB4, ABCB6, ABCD2, ABHD10, ABHD14B, ABHD8, ABI2, ABRACL, ACAP1, ACBD4, ACOT9, ACOX2, ACP3, ACRV1, ACSL4, ACTMAP, ACTR2, ACTR3, ACTR8, ACVR2B, ACVRL1, ACYP1, ADAM12, ADAM17, ADAM19, ADAM23, ADAMDEC1, ADAMTS14, ADAMTS2, ADAMTS3, ADAMTS6, ADAMTS7, ADARB1, ADCK2, ADCY2, ADPGK, ADTRP, AFAP1, AFF2, AFF4, AFG2A, AFTPH, AGAP1, AGAP2, AGFG2, AGGF1, AGPAT4, AGTR1, AIG1, AIMP1, AK7, AK8, AKAP1, AKAP12, AKAP13, AKIP1, AKNA, AKR1C1, AKR1C2, AKR1E2, AKT2, ALDH1L2, ALDH9A1, ALDOA, ALKBH6, ALOX15B, AMFR, AMN1, AMPD1, AMPH, ANAPC16, ANGPT1, ANK2, ANK3, ANKEF1, ANKHD1, ANKRD31, ANKS1B, ANKS6, ANO1, ANO7, ANTXR2, ANXA1, AP1AR, AP4M1, APBA2, APBB1, APH1B, APIP, APOA2, APOBEC3H, APOD, APOL4, APPL1, AREG, ARF3, ARFGEF1, ARHGAP15, ARHGAP19, ARHGAP23, ARHGAP25, ARHGAP26, ARHGAP28, ARHGAP33, ARHGAP39, ARHGAP42, ARHGAP5, ARHGEF28, ARHGEF35, ARHGEF4, ARHGEF5, ARHGEF6, ARK2N, ARL17A, ARL17B, ARL4C, ARL6, ARL6IP1, ARMC1, ARMCX2, ARMH3, ARRDC4, ARSG, ARTN, ARV1, AS3MT, ASAP2, ASB13, ASB16, ASCC1, ASH2L, ATG5, ATN1, ATP11B, ATP5F1C, ATP5IF1, ATP5MC2, ATP6AP1, ATP6V0D1, ATP6V1A, ATP6V1H, ATP7B, ATP8A1, ATP8B2, AXIN2, B3GAT2, B3GNT9, B4GALNT4, BACH1, BACH2, BAG4, BANK1, BBS10, BBS2, BBS5, BBS7, BCAP31, BCDIN3D, BCKDK, BCL2, BCL2L1, BCL2L11, BCL2L2, BCORL1, BCR, BCS1L, BECN1, BEND6, BET1L, BFAR, BHLHE22, BHLHE40, BHMT2, BICC1, BICD1, BIRC3, BLK, BLTP1, BMP1, BMPR1B, BNC2, BOC, BPNT2, BRAF, BRD8, BTBD8, BTF3, BTRC, BUB3, BZW1, C12orf42, C12orf60, C12orf76, C14orf180, C16orf46, C16orf95, C17orf67, C17orf75, C17orf78, C1GALT1C1, C1QL1, C1QL2, C1R, C1RL, C1S, C2CD5, C2orf15, C2orf42, C2orf66, C2orf69, C2orf76, C2orf81, C3orf18, C5orf15, C5orf63, C6orf163, C7orf25, C8orf33, C9orf85, CA11, CA12, CA7, CA8, CACNB1, CACNB4, CADPS, CALR, CAMK4, CAMLG, CAPN7, CAPRIN1, CARF, CASC3, CASP10, CASP2, CASP4, CASP8, CATSPER2, CBLN1, CBS, CBX1, CBX3, CC2D2B, CCDC102B, CCDC117, CCDC121, CCDC141, CCDC152, CCDC159, CCDC166, CCDC170, CCDC24, CCDC25, CCDC40, CCDC61, CCDC74A, CCDC74B, CCDC8, CCDC80, CCDC81, CCDC82, CCL28, CCN1, CCN4, CCND1, CCND2, CCNP, CCNT1, CCP110, CCR2, CCR4, CCT6B, CD163L1, CD2, CD247, CD27, CD300LF, CD3D, CD3E, CD3G, CD40LG, CD48, CD5, CD52, CD58, CD6, CD8A, CD9, CD99, CDC37, CDC42EP4, CDCA7, CDH11, CDH2, CDIPT, CDK20, CDK5RAP3, CDK6, CDKL3, CDNF, CDS2, CDYL2, CELF1, CELSR1, CEMIP2, CENPV, CEP20, CEP41, CEP70, CEP85L, CEP97, CERKL, CETN2, CETN3, CFAP418, CFAP91, CFH, CFHR1, CFLAR, CGGBP1, CHDH, CHFR, CHIC1, CHLSN, CHMP1B, CHMP4B, CHRAC1, CHRDL2, CHRNA9, CHST10, CHST11, CHST2, CIAO1, CIDEC, CILP, CIMAP3, CIMIP6, CIPC, CISD3, CKAP5, CKMT1A, CKMT1B, CLBA1, CLCA2, CLCN2, CLDN18, CLIC2, CLIC4, CLIP2, CLMP, CLN8, CLOCK, CLTA, CLUL1, CMBL, CMKLR1, CNBP, CNOT10, CNOT8, CNR1, CNR2, CNST, CNTNAP3, CNTNAP3B, COASY, COG2, COG7, COL12A1, COL13A1, COL14A1, COL15A1, COL16A1, COL19A1, COL1A1, COL1A2, COL3A1, COL4A3, COL4A4, COL5A1, COL5A2, COL5A3, COL6A1, COL6A2, COL6A3, COL6A6, COMMD3, COPS5, COPZ1, COPZ2, COQ10A, COQ4, COQ7, CORO2B, COTL1, COX17, CPA6, CPB1, CPE, CPLANE2, CPNE8, CPSF1, CPSF4L, CPXM1, CR1, CR1L, CRACDL, CREB5, CREBL2, CRIM1, CRISP3, CRISPLD2, CRMP1, CRNN, CRTAM, CRYAB, CRYBG3, CRYZ, CSNK1A1, CSNK1G3, CSRNP2, CST7, CST9, CSTPP1, CTAGE15, CTAGE4, CTAGE9, CTDP1, CTHRC1, CTSE, CTSF, CUBN, CUEDC2, CUTA, CWC25, CXCL12, CXCL13, CYP1B1, CYP24A1, CYP2D6, CYP4F2, CYP4V2, CYP4Z1, CYTH1, D2HGDH, DAAM1, DACT1, DBF4, DBNDD2, DBP, DCAF8, DCAKD, DCDC1, DCK, DCTN4, DDHD2, DDOST, DDR2, DEDD2, DELE1, DENND1B, DENND6A, DENND6B, DEXI, DGAT1, DGCR8, DGKE, DGKG, DHRS1, DHRS13, DHRSX, DHX29, DIABLO, DIO1, DIO2, DIPK1A, DKKL1, DLG2, DLX4, DNAAF1, DNAAF11, DNAAF19, DNAH7, DNAI7, DNAJC12, DNAJC7, DNAL1, DNALI1, DNM2, DOC2A, DOCK11, DOCK8, DPH6, DPP4, DPP7, DPT, DPY19L3, DPY19L4, DPYSL3, DRC10, DSP, DTHD1, DTX2, DUSP12, DUSP14, DUSP18, DUSP28, DYNC1LI1, DYNC2LI1, DYNLL1, DYNLRB2, DYNLT2B, DYRK1B, DYRK2, DZIP1, EAF2, EARS2, EBAG9, ECI1, EED, EEF1A2, EFCAB12, EFCAB6, EFCAB7, EGFL6, EGFR, EGLN2, EGLN3, EID2B, EIF1, EIF1B, EIF2AK1, EIF4EBP1, ELMOD3, ELP2, EMG1, EMILIN1, EML2, EMP2, EN1, ENO2, ENO4, EOMES, EPHA4, EPHB1, EPHX2, EPM2AIP1, EPO, EPS8L2, EPYC, ERI2, ERLIN2, ESR1, ETAA1, ETS1, EVC2, EVI2A, EVI5, EXOSC4, EZH1, F2RL1, F3, F5, FABP9, FAM110B, FAM114A2, FAM133A, FAM135B, FAM13B, FAM149B1, FAM162A, FAM174A, FAM174B, FAM177B, FAM184A, FAM187B, FAM199X, FAM216A, FAM220A, FAM222A, FAM228B, FAM47E, FAM50B, FAM78A, FANCF, FAS, FAT4, FBLN1, FBLN2, FBLN5, FBN1, FBXL2, FBXL20, FBXL5, FBXO15, FBXO25, FBXO30, FBXO4, FBXO46, FCF1, FCRL1, FCRL5, FGF12, FGF23, FGF7, FGFBP2, FGFR2, FGFR4, FHIP2A, FHIT, FHL1, FHOD1, FIBCD1, FIGLA, FLI1, FLNB, FLNC, FLOT1, FLRT2, FLYWCH1, FLYWCH2, FMNL2, FN3K, FNDC1, FNDC4, FOLR2, FOXA1, FOXC1, FOXD1, FOXH1, FOXN3, FOXO1, FOXP2, FRRS1, FRS3, FRY, FSCN1, FSCN2, FSD1L, FSTL1, FUOM, FUT4, FUZ, FYN, FZD4, FZD6, G2E3, G6PC3, GAB3, GABRE, GABRG1, GABRR2, GALNT3, GARIN5B, GAS1, GAS7, GASK1B, GATA3, GBP2, GBP6, GCNT1, GCNT7, GCSAM, GDAP1, GDF9, GDI1, GDPD1, GDPGP1, GEMIN5, GET1, GFER, GFM2, GFPT2, GFRA1, GGA2, GHDC, GID4, GIMAP2, GIN1, GJD3, GLI2, GLI3, GLI4, GLIPR2, GLOD5, GLRB, GLS2, GLT8D2, GLUD1, GLUD2, GLUL, GMFG, GML, GMPR2, GNAZ, GNG2, GNG5, GNGT2, GNPDA2, GNPTAB, GOT1L1, GPD2, GPR171, GPR174, GPR26, GPR32, GPR52, GPRC5A, GRAMD1B, GRAP, GRAP2, GRAPL, GRIA3, GRID1, GRINA, GRPEL2, GRSF1, GSC, GSDMA, GSN, GTF2A1L, GULP1, GXYLT2, GYPC, GZF1, GZMA, GZMH, GZMK, H2AJ, HABP4, HACL1, HADH, HARS2, HAS2, HAUS1, HAUS3, HAUS8, HCAR1, HCAR3, HCFC1R1, HCN3, HDAC10, HDAC11, HDAC5, HDIP1, HEBP1, HEBP2, HELT, HEMK1, HEPH, HGD, HGH1, HGSNAT, HHAT, HHIPL1, HIC1, HIPK2, HIPK3, HIPK4, HMCN1, HMGCS1, HNRNPK, HOMEZ, HORMAD1, HOXA3, HOXA6, HPN, HPRT1, HRCT1, HS3ST3A1, HSBP1L1, HSD17B11, HSD17B13, HSD17B7, HSDL2, HSF1, HSFX1, HSFX2, HSPA1A, HSPA1B, HSPA1L, HSPA4, HSPA4L, HTATSF1, HTRA4, HYCC1, IAH1, ICA1L, ICOS, ID4, IDH2, IDUA, IFITM1, IFNAR2, IFNE, IFNG, IFNGR1, IFT122, IFT140, IFT38, IFT46, IFT56, IFT80, IFT81, IFT88, IGDCC4, IGF2R, IGSF10, IGSF8, IHO1, IK, IKBKB, IKZF1, IKZF3, IL10, IL18R1, IL1R1, IL22RA1, IL23A, IL4R, IL7R, IMPACT, INAVA, INCA1, INHBB, INO80E, INPP5J, INSM2, INTS12, IP6K1, IQCE, IQCK, IQSEC2, IRAG2, IRF4, ISG20, ITFG2, ITGA6, ITGAD, ITGAE, ITK, ITM2A, ITM2C, IWS1, JADE2, JAK3, JCAD, JRKL, JUP, KALRN, KANK2, KANSL1, KAT2A, KAT8, KATNIP, KBTBD6, KBTBD7, KCNA3, KCND2, KCNJ5, KCNS3, KCNT2, KCTD18, KCTD6, KHDRBS3, KIAA0040, KIAA0753, KIAA1191, KICS2, KIF12, KIF1C, KIF3A, KIF3B, KIF5B, KIF9, KIFC2, KLC3, KLF11, KLF2, KLHDC9, KLHL11, KLHL23, KLHL29, KLHL41, KLHL9, KLRG1, KMO, KMT2C, KRT19, KRT222, KRT31, KRTAP16-1, KRTCAP3, LAMA1, LAMA2, LAMB1, LAMP5, LAMTOR4, LANCL1, LARP1, LARS1, LAX1, LBP, LBR, LCA5L, LCAT, LCK, LCMT1, LCMT2, LCP1, LDB1, LDB2, LDLRAD1, LDLRAD3, LEAP2, LEKR1, LETM1, LETM2, LETMD1, LGALSL, LHX1, LIMS1, LIMS3, LIN7A, LIN7C, LMAN2L, LMBRD1, LMNTD2, LMTK3, LNX2, LONRF2, LOX, LOXL1, LPIN3, LRCH2, LRFN4, LRIG3, LRP1, LRP6, LRRC14, LRRC17, LRRC23, LRRC3B, LRRC49, LRRC59, LRRIQ1, LRRIQ3, LRRK1, LRRN3, LRTOMT, LSM12, LTA4H, LTB, LTBP2, LTN1, LUM, LUZP1, LY6G6C, LY9, LYPD6, LYPD6B, LYRM1, LZTFL1, MAB21L4, MADCAM1, MAF1, MAGI1, MAML2, MAML3, MAMSTR, MAN2B1, MANBA, MANSC1, MAP3K10, MAP3K12, MAP4K4, MAP7D3, MAPK15, MAPK3, MAPK8IP2, MAPKAPK3, MAPRE3, MARCHF3, MARK4, MAT2A, MATCAP2, MATR3, MBD2, MBLAC2, MCF2L2, MCTP2, MCTS1, MDH1B, MED1, MED13L, MED22, MED25, MED29, MEDAG, MEGF8, MET, METTL18, METTL25B, METTL4, METTL6, MFAP1, MFAP3, MFAP3L, MGST2, MICA, MICAL2, MICB, MID2, MIX23, MKNK1, MKRN1, MKRN2, MLF1, MLLT6, MME, MMP19, MMP2, MMRN1, MNX1, MOCS2, MORF4L1, MORN1, MORN4, MOSPD2, MPC1, MPHOSPH6, MPHOSPH9, MPPE1, MRAS, MRC2, MRGPRX1, MRM1, MROH1, MRPL22, MRPL45, MRPL57, MRPS14, MRPS27, MRPS30, MRTFB, MSC, MSI2, MSL2, MSL3, MST1, MST1R, MTCL3, MTERF1, MTERF4, MTHFD1L, MTMR1, MTMR7, MTX3, MUC4, MUCL1, MXRA5, MXRA8, MYCBPAP, MYEF2, MYG1, MYL6B, MYO10, MYO1B, MYO1E, MYO6, MYO9B, MZF1, NAALADL2, NABP1, NABP2, NAF1, NAGS, NAP1L3, NAPA, NAPB, NBPF1, NBR1, NCAM1, NCOA5, NCOR2, NDE1, NDFIP1, NDN, NDRG3, NDST4, NDUFA7, NDUFA9, NDUFAF3, NECAB3, NEDD9, NEIL2, NEK11, NEK4, NELL1, NELL2, NET1, NETO1, NEXN, NFIB, NFIC, NFIL3, NFU1, NFXL1, NHSL1, NHSL2, NICN1, NIN, NINJ2, NIPA1, NIPAL4, NISCH, NIT1, NIT2, NKAIN1, NKD2, NKIRAS1, NKX2-8, NLN, NLRC3, NLRC5, NLRP1, NMB, NME8, NMNAT3, NMRAL1, NNMT, NNT, NOD1, NOL4L, NOL9, NOP14, NOTCH2, NOX4, NOXA1, NPC1L1, NPC2, NPPB, NPR1, NPRL2, NR1D1, NR1D2, NR2C2, NR6A1, NRBP2, NRDE2, NRG1, NRK, NRP1, NRP2, NRSN2, NT5C3B, NT5M, NTAQ1, NTHL1, NTNG2, NUAK2, NUCB2, NUDCD2, NUDCD3, NUDT10, NUDT12, NUDT6, NUDT9, NUGGC, NUP210, NUP42, NUP62CL, NUP93, NXPH1, NXPH3, NXPH4, OARD1, OCIAD1, OCRL, ODAD4, ODF1, OLFM4, OLFML1, OMD, OPLAH, OR10AD1, OR10G9, OR11L1, OR2A4, OR2A7, OR2L8, OR2M7, OR4F21, OR51I1, OR5M8, OR6N2, OR8J3, ORC2, ORC4, OSBPL7, OSCP1, OSGEPL1, OVGP1, OVOL2, OXR1, OXSR1, P2RX5, P2RY10, P2RY8, P4HTM, PABIR2, PABPC4, PAF1, PAFAH1B3, PAGR1, PAIP2, PAK4, PALLD, PAN2, PANK1, PAQR5, PAQR8, PARD6B, PARP15, PARP3, PAX5, PBDC1, PCBD1, PCBD2, PCBP2, PCCA, PCDH1, PCGF2, PCMTD1, PCSK4, PCSK5, PDCD6IP, PDE4DIP, PDE9A, PDGFRA, PDHB, PDHX, PDK3, PDLIM3, PDPK1, PDSS1, PDXK, PEAK1, PEBP1, PECR, PER3, PET117, PEX12, PEX19, PEX2, PFDN1, PFKP, PHACTR1, PHAX, PHF12, PHF13, PHF20L1, PHF6, PHF7, PHKG2, PHOSPHO2, PHPT1, PICALM, PID1, PIDD1, PIERCE1, PIGM, PIGV, PIGX, PIK3CG, PIP4K2B, PIP4P2, PITPNC1, PJA1, PJVK, PKD2L2, PKMYT1, PKNOX1, PKP3, PLA2G6, PLA2G7, PLAGL1, PLCD4, PLCL2, PLEKHA7, PLEKHB1, PLEKHG1, PLEKHG7, PLEKHS1, PLIN2, PLK3, PLTP, PLXNA3, PLXNA4, PMM1, PNMA1, PNPO, POC5, POFUT1, POLM, POLR1G, POLR3K, POMGNT2, POR, POSTN, PPARGC1B, PPAT, PPFIA2, PPFIBP1, PPHLN1, PPIC, PPIP5K1, PPM1E, PPP1R16A, PPP1R16B, PPP1R21, PPP1R26, PPP1R3D, PPP2R5C, PPP3CA, PRDM2, PRDM6, PRDM8, PRDX6, PREPL, PRF1, PRICKLE1, PRIMPOL, PRKAB1, PRKCB, PRKCQ, PRKD1, PRKX, PRMT3, PROM2, PRR12, PRR14, PRR14L, PRRC1, PRRG1, PRRG2, PRRG4, PRRT1, PRRT2, PRRX1, PRSS1, PRSS8, PSAP, PSAT1, PSENEN, PSMC3IP, PSTPIP1, PTCD2, PTDSS2, PTGDR, PTGER4, PTGES3, PTGR2, PTGR3, PTH1R, PTHLH, PTK2, PTN, PTOV1, PTPDC1, PTPN22, PTPRC, PTPRG, PTPRH, PURA, PWWP2A, PXDC1, PXDNL, PXMP2, PYCR2, PYHIN1, QNG1, R3HDM2, RAB36, RAB39B, RAB5B, RABGAP1L, RABGEF1, RABL2A, RABL2B, RAD17, RAD21, RAD50, RAD51D, RAD52, RAMP2, RARA, RARG, RARRES2, RASA4, RASA4B, RASAL1, RASGRF1, RASL11B, RASSF2, RB1CC1, RBKS, RBM12B, RBM22, RBMS1, RBMS3, RBMX, RCAN1, RCN3, RCSD1, RECK, RELT, REM1, RERG, RFNG, RFT1, RFX8, RGL1, RGMA, RGMB, RGS11, RGS7, RHEB, RHOF, RIBC1, RIC8A, RIMKLB, RIMOC1, RMDN3, RMI1, RMND5B, RNASE7, RND2, RND3, RNF113B, RNF14, RNF141, RNF144A, RNF145, RNF157, RNF166, RNF170, RNF182, RNF2, RNF208, RNF39, RNF40, RNF44, ROR2, RORB, RP1, RPA3, RPL23, RPL7, RPL8, RPRD1B, RPS6KA3, RRAGC, RRBP1, RSL1D1, RSPH1, RSPH3, RSPO1, RSPO3, RTF1, RUNDC1, RUNX1T1, RUNX2, RUSF1, RUVBL1, RUVBL2, S100A9, SAA1, SAA2, SAA4, SACK1H, SACM1L, SALL2, SAMD15, SAMD3, SAMD8, SAP30L, SAXO6, SCAMP1, SCARA5, SCIN, SCML2, SCML4, SCN3A, SCN9A, SCP2D1, SCUBE1, SCYL3, SDC4, SEC22A, SEC22C, SEH1L, SEL1L3, SEMA3A, SEMA3D, SEMA3F, SEMA4F, SEMA7A, SENP2, SEPSECS, SERGEF, SERP1, SERPINB1, SERPINE1, SERPINI1, SESTD1, SETBP1, SFMBT1, SFT2D3, SGCB, SGSH, SH2B1, SH2D2A, SH3BGR, SH3PXD2B, SHARPIN, SHISA5, SHOX2, SIAH2, SIGIRR, SIPA1L3, SIRT3, SKIC3, SKIL, SKP1, SLA2, SLAMF1, SLAMF6, SLAMF7, SLC15A2, SLC16A6, SLC16A7, SLC19A3, SLC1A2, SLC22A10, SLC22A15, SLC22A5, SLC24A3, SLC25A14, SLC25A15, SLC25A17, SLC25A31, SLC25A35, SLC26A5, SLC2A13, SLC2A3, SLC30A5, SLC30A7, SLC33A1, SLC33A2, SLC35E3, SLC40A1, SLC41A3, SLC45A1, SLC46A2, SLC48A1, SLC61A1, SLC67A1, SLC7A8, SLC8B1, SLC9A1, SLFN11, SLFN12L, SLFN5, SLIT2, SLU7, SMAD5, SMARCAL1, SMARCC2, SMIM15, SMIM18, SMIM29, SMIM8, SMKR1, SNAI3, SNAPC3, SNED1, SNRNP27, SNRPA, SNX24, SOBP, SOCS7, SORBS2, SORCS1, SORCS2, SP140, SP140L, SPAG1, SPARCL1, SPATA17, SPATA31A1, SPATA31A3, SPATA31A6, SPATA6, SPATS2L, SPEF2, SPHK1, SPHK2, SPIB, SPICE1, SPIDR, SPIRE1, SPN, SPNS2, SPON1, SPR, SPRED2, SPRYD3, SPRYD7, SRCAP, SRCIN1, SRGAP2B, SRPK2, SRPX, SRPX2, SSPN, ST13, ST18, ST3GAL1, ST3GAL2, ST8SIA6, STAC, STAG2, STAMBPL1, STARD8, STARD9, STAT4, STAU2, STK10, STK17A, STK17B, STK36, STK38, STKLD1, STOX2, STS, STX7, STYX, SUDS3, SUMO1, SUOX, SUSD2, SV2B, SVEP1, SYBU, SYDE1, SYNE1, SYNE3, SYNGAP1, SYS1, SYTL4, TACC1, TADA1, TADA2A, TAF1D, TAF3, TAFA5, TAMALIN, TANC1, TASOR, TAT, TBC1D24, TBC1D3, TBC1D3B, TBC1D3C, TBC1D3F, TBC1D5, TBC1D9, TBCB, TBCK, TBX15, TBX18, TBX21, TBX5, TCEA2, TCEAL1, TCF3, TCF4, TCF7L2, TCL1A, TCTA, TCTN1, TCTN2, TECR, TENM4, TERF1, TESPA1, TET2, TEX30, TF, TFAP4, TFG, TGFA, TGFB3, TGFBR2, TGOLN2, THAP1, THAP10, THAP2, THAP5, THAP7, THBS2, THEM6, THEMIS, THOC1, THOC2, THPO, TIAM2, TIGD4, TIGD5, TIGD6, TIGIT, TJP3, TLCD3B, TLCD4, TLE3, TLE4, TLE6, TLN1, TMC4, TMCO6, TMED4, TMEFF2, TMEM101, TMEM107, TMEM115, TMEM119, TMEM126B, TMEM128, TMEM129, TMEM131L, TMEM132E, TMEM143, TMEM144, TMEM145, TMEM165, TMEM184A, TMEM185A, TMEM186, TMEM187, TMEM205, TMEM218, TMEM219, TMEM220, TMEM25, TMEM26, TMEM273, TMEM42, TMEM45A, TMEM67, TMEM68, TMEM70, TMEM80, TMEM8B, TMEM91, TMLHE, TMOD1, TMPRSS11E, TMPRSS6, TMSB4Y, TMUB2, TMX2, TNFAIP6, TNFSF11, TNFSF14, TNIP3, TNK1, TNP1, TOLLIP, TOP1MT, TOPBP1, TOX, TP53I3, TP53TG5, TPO, TPRN, TRABD2A, TRAK1, TRAM1L1, TRAPPC9, TRAT1, TRDMT1, TREX1, TRIM43B, TRIM66, TRIM72, TRMT10B, TRO, TRPA1, TRPC6, TRPS1, TSG101, TSHZ1, TSHZ2, TSHZ3, TSLIG3B, TSLIG3C, TSNARE1, TSPAN3, TSR2, TSTD1, TTC24, TTC6, TTC7A, TTN, TTYH2, TWIST1, TXN, TXNDC15, TYW1, TYW1B, TYW3, UAP1, UBA5, UBASH3A, UBE2B, UBE2D2, UBE2D4, UBE2E3, UBE2H, UBE2J1, UBE2Q2, UBE2V2, UBE2W, UBE3B, UBFD1, UBL4A, UBTF, UBXN10, UBXN11, UBXN2B, UCHL1, UCP2, UEVLD, UFM1, UGCG, UGGT1, UHMK1, ULBP3, ULK4, UNC119B, UNC13D, UNC50, UNKL, UPK3A, UPK3BL1, UPP2, UQCC5, UQCRC2, URB1, URGCP, USF2, USP1, USP14, USP15, USP21, USP37, USP50, UST, UTP14A, UTP3, UTP6, VAMP2, VCAM1, VCAN, VDAC1, VEZF1, VGLL3, VIM, VIT, VMA21, VPS13C, VPS13D, VPS28, VSIG10, VSTM4, VWF, WBP11, WBP2, WDFY4, WDR1, WDR31, WDR35, WDR54, WDR55, WDR5B, WDR86, WDR93, WDTC1, WFDC2, WIPF1, WIPF2, WNT10A, WNT3, WNT7B, WRNIP1, WWC2, WWC3, WWP1, WWTR1, XBP1, XIAP, XTBD1, XXYLT1, XYLB, YAE1, YAP1, YARS2, YBEY, YBX1, YIPF5, YPEL3, ZBED1, ZBED11, ZBED2, ZBED8, ZBTB14, ZBTB18, ZBTB26, ZBTB33, ZBTB37, ZBTB49, ZC3H12B, ZC3H15, ZC3H3, ZCCHC10, ZCCHC24, ZDHHC13, ZDHHC16, ZDHHC9, ZEB1, ZEB2, ZFAND2A, ZFP14, ZFP30, ZFP36L2, ZFP37, ZFP41, ZFP62, ZFPM2, ZFR, ZFTRAF1, ZFY, ZHX1, ZIK1, ZKSCAN2, ZKSCAN3, ZMIZ1, ZMYND10, ZNF101, ZNF138, ZNF148, ZNF16, ZNF181, ZNF2, ZNF207, ZNF208, ZNF215, ZNF234, ZNF239, ZNF25, ZNF251, ZNF284, ZNF30, ZNF334, ZNF337, ZNF33B, ZNF34, ZNF384, ZNF395, ZNF396, ZNF420, ZNF431, ZNF461, ZNF483, ZNF500, ZNF503, ZNF514, ZNF517, ZNF518B, ZNF546, ZNF552, ZNF554, ZNF568, ZNF572, ZNF576, ZNF577, ZNF584, ZNF587, ZNF599, ZNF607, ZNF619, ZNF621, ZNF623, ZNF629, ZNF649, ZNF676, ZNF680, ZNF696, ZNF7, ZNF703, ZNF706, ZNF714, ZNF740, ZNF747, ZNF764, ZNF774, ZNF780A, ZNF780B, ZNF785, ZNF792, ZNF8, ZNF80, ZNF831, ZNF852, ZNF93, ZNRF3, ZPR1, ZSCAN23, ZSWIM6, ZXDC

Column: 41598_2020_69905_MOESM5_ESM.xlsx-3_2-Unnamed_16
Caption: MIR205HG and PCAT18 in both cohorts (R > 0.3 p-value < 0.05) (Supplementary data **3.1**)  Supplementary Data 3
Genes (81): ADORA2A, AKR1C2, ALDH3B1, ANKRD16, ARL2, ARTN, ATP6V1F, C17orf67, CAPS, CATSPERQ, CD81, CGA, CLN3, COMMD5, COPRS, COX6C, CPAMD8, CREM, DGAT1, DLX3, DSCAM, EIPR1, EPHX4, ETNK2, FBXL6, FCGRT, G6PC3, GALK1, GPX4, GRINA, HGH1, HSPB1, IER3, INHA, IRF5, JPH1, KAT2A, KIFC2, KRT8, LACTB, LRRC14, LRRC61, MAP6D1, METTL23, NDUFB9, NPEPL1, NT5C3B, OSR2, PCP4, PISD, PYCR3, RAP1GDS1, RNF135, ROMO1, SEC61A2, SHARPIN, SIRT5, SLC17A9, SLC25A39, SLC33A2, SLC35E4, SLC39A4, SLC47A1, STRADA, TEX14, TGIF2, TIGD5, TLCD1, TMEM139, TUBG1, TUBG2, TYW2, UNC119, UPB1, VPS28, VXN, WNT4, YDJC, ZC3H3, ZFTRAF1, ZNF517

Column: 41598_2020_69905_MOESM5_ESM.xlsx-3_2-Unnamed_20
Caption: MIR205HG and PCAT18 in both cohorts (R > 0.3 p-value < 0.05) (Supplementary data **3.1**)  Supplementary Data 3
Genes (50): ABCA10, ABCD3, ACADSB, AGR3, CA3, CFAP44, CLGN, CLK1, CSAD, DDX17, DEFB132, DUSP28, ELP2, EVL, FARP2, FRYL, GFRA1, HAUS3, HECTD2, IKZF5, ITPR2, PCBD2, PCMTD1, PCNX4, PHGR1, POTEE, POTEF, POTEH, PPM1A, PRPF39, PTP4A2, SERPINA3, SGK3, SGPL1, SIAH2, SLC19A2, SLC22A5, SLC39A6, SMIM14, SPOPL, SREK1, SYT9, TMED8, TRIM66, TSPAN13, TTC39C, TXNDC16, UVSSA, VPS13A, VPS13B
